Paper: PMC9224546
Source: Rummagene, which extracts columns of genes from supplementary tables. Genes are given as human symbols even where the study used another organism, and not in the table's order.

Column: jpm-12-01013.nxml--Gene_and_SNP
Caption: Sanger sequencing. The primer sequences, optimal annealing temperature, and amplicon size are listed in **Table 2**  Primer sequences, optimal annealing temperature (Ta, °C), and size of PCR products for the verification of the mutations identified in this study using Sanger sequencingKLHL17TDO2TRRAPEIF3FDICER1ATP10ACDH15
Genes (7): ATP10A CDH15 DICER1 EIF3F KLHL17 TDO2 TRRAP
